Paper: PMC5675000 (part 2 of 3)
Gene lists read by software from the paper's tables and supplementary files (Rummagene). Names were converted to human gene symbols, whatever the organism studied; row order is not kept.

Column: NIHMS906719-supplement-supp_datasets.xlsx-S9-Unnamed_9
Caption: and 226 singletons recruited to the PCGC and the Pediatric Heart Network (PHN) programs (**Supplementary Data Set 1**)
Genes (2485): ENTPD3, HIRA, RHBDF1, PPIH, FNDC3A, NOS1, CYP11A1, GCNT3, SELENOI, ZNF469, IL36R, TRPV4, NRG3, CFAP276, ZNF704, OSBPL9, RMC1, MED24, TTC7A, PDLIM4, SEC13, BMP6, ZNF174, RPS6KA2, PRR5L, SACK1G, ACHE, LRCH4, PTPRQ, ABCA13, INTS1, EIF2AK4, DUSP23, JAKMIP3, ALX4, OBSL1, TTN, SSTR3, FAM174B, MAK16, GPR162, SYT13, BMPER, CDC42EP3, TRIM37, RTP4, URB2, OR5T2, SYCP2L, KIRREL3, KLK4, AAK1, CCR4, USP8, MON1A, TBL3, DGKD, RPUSD4, RBM8A, RLBP1, DUSP8, TLE5, NEMF, TTK, AHNAK2, CCDC112, SPTBN5, ZNF782, NAE1, DGUOK, CUZD1, FLT4, SHROOM3, FEZ1, PRKACB, CARD14, TBX5, OVGP1, CBLC, FBXO31, KBTBD12, DENND2A, KRTAP20-1, JMJD1C, EDNRA, CNDP1, SPIRE1, SERHL2, MYO7A, HDDC3, HEATR9, N4BP1, OR4B1, CDHR2, NR6A1, RNF10, TPTE, DEPP1, APOBEC3G, SMNDC1, CSNK2A1, KDM3A, FAM3D, COL4A1, FBXO4, GRIK3, RGS11, TMEM214, DNAI7, OVOL1, PCBP3, IRF5, CERT1, PSMB1, ZNF510, HSP90B1, BCL9, MREG, XPO6, TRAP1, SPG11, MCM6, ZNF281, TTYH1, GLYAT, EVI2B, PLEKHM1, KDM3B, PSMD12, BRD4, FCAR, SERINC4, RIOK1, EPPK1, GAD1, ZNF548, RAPSN, ECE1, AGO1, TLN1, LMF2, IL19, ARHGAP21, TPD52L2, ARHGAP8, EGR1, MKI67, CEP290, WDTC1, EIF4G1, ESAM, PCNT, ZFHX4, ZNF544, RUVBL1, PKP4, GPR20, IGDCC4, PTPRZ1, EEA1, FMO5, SSH2, LRRIQ3, INSC, PSMC3IP, ZNF766, CLK3, ARHGEF3, TMEM125, FCN3, SPG7, SGSH, RHOD, DNAH17, ARHGEF7, TUBA3D, HNRNPF, RAC1, OPTN, CFAP57, EXTL3, KSR2, VPS37D, CYP2U1, BAZ1B, HELZ, PFDN2, ATXN2L, TOP2B, PGGHG, MYO16, COPS2, CEP162, QPRT, PAIP1, PHF6, COLGALT2, ALG13, CYP7B1, TRIM2, RD3, SLCO1B1, GLYR1, FCHO1, PPIB, SLC6A9, SPTBN1, PHF8, CEP250, KCNH6, WARS1, IARS2, EVX1, OPHN1, CNN1, SLC38A10, OSGIN1, PQBP1, GRIN2C, SETBP1, ZSCAN2, EEPD1, GRAMD4, RECQL5, ADAMTSL2, SDK1, GALK1, BCORL1, LRRFIP1, FOXRED1, ACO2, LRTM2, BRMS1L, RGMB, CHST9, CNPY4, CA3, DOCK6, OSBPL8, PHF1, GABRG3, NYAP2, RBM27, ZNF346, NOS3, SLC27A1, POLRMT, HERC4, TOM1, SPRED2, NBPF3, XRCC5, ZNF217, DNAAF4, VEZF1, BLTP2, NUGGC, NFKB2, ARMCX5, OR4D6, GJA1, MIPEP, PFKM, INPP5D, MRPS31, COQ8A, LRRC32, ABCC3, APLP1, CELSR3, RNF133, EPDR1, FNDC1, XAGE5, CHAD, SMG6, GART, C1orf94, AHCY, ADGRG6, MED13L, ECI1, ZNF32, PELO, BACH2, PCDHB8, GTF2IRD1, CKAP2, VWA3A, ABRAXAS1, CDKN3, TRIM58, SLIT1, COPZ2, ACTRT3, ABL2, SLC26A8, PCBP2, TEX14, KANSL1, PLEKHA5, KRT1, KCNJ16, MMP16, RAP1GDS1, TMEM145, IFNA4, LRPPRC, STAG2, SERPINA3, PYGB, TIMM44, SPATA9, DMXL2, MYCL, GPR135, DPYSL5, ARSI, BOK, MYOM1, NAXE, PPRC1, ARHGAP26, NFYA, TMEM54, ATG3, DNAH10, TPD52L1, PTPRH, ETS2, ACAN, MYO6, DHDH, C20orf141, SEMA3A, TUBGCP5, RFLNA, SDC1, ADAM7, KDM4B, HLTF, TOGARAM1, GGA3, LAMC1, ACCSL, PHPT1, CAND1, DNAJB7, FAM171B, DROSHA, ZFTRAF1, SLC26A2, MDN1, TTC21B, ZNF675, SYT15, ARHGAP44, C1RL, DPY19L1, TARS2, LOXL2, AFF2, RNF38, NCOR1, HAO2, GOLGA3, CDH12, PHETA2, WAC, INPP5E, FAM8A1, PABPC4L, TECPR2, FAM135A, OR52N4, RBFOX2, FAT4, MAP10, UBAP1L, DCHS2, TSKS, ABCG1, PEX1, SON, FERRY3, SLC10A7, ANKRD18A, TFIP11, CALCRL, TUBA1C, UNC5B, MRPL28, SELE, UGT2A3, RRM1, FAAP24, VPS53, CNTN6, BLTP1, CTU2, OAS2, ZMYND19, UNCX, JAG2, DDIT3, TTI1, POLR2F, LRP1, MORN5, C10orf90, URGCP, CALML6, KANK4, ZNF513, QTRT1, PLCL2, CEMIP2, NUFIP2, SH3TC2, CNBD2, EML6, MAPT, NSUN6, PTAR1, NIN, MKRN3, FBXO10, NLRP7, KDM6B, DALRD3, ZBTB10, NAA20, MUC4, NEB, SCN9A, ATF6B, ZCCHC8, KPNA1, CRB1, ANKRD50, JMJD7-PLA2G4B, UTP14C, ING3, USP44, CEP170, FABP2, ZNF853, OR13D1, USH1C, ALDOB, KCNIP4, ATP6V0D2, MAST3, NAT1, SLC17A5, BRSK2, ZNF536, KCTD5, PI4KA, DENND2B, SPTA1, BRINP3, RPS8, AMBRA1, PEX2, TUBGCP2, CDH18, MYO18B, GET3, TLK1, AKR7A2, PCDHA3, SLC15A2, SULT4A1, MYO15A, ZNF829, TMC5, PCLO, SMCR8, PDK2, HK1, MORN4, MMP25, CPED1, AHR, TMEM81, PLEC, ELL2, RETREG2, KRI1, FEZ2, PLBD2, RAB10, AIPL1, LCP1, PAF1, EIF3D, NUDC, MAP1B, UGGT1, HMX3, ANKS1A, ZDHHC16, MYOG, UBAP2, KHDC1L, SEPTIN3, TANC2, ANKRD11, GPBAR1, PI4KB, GPRASP3, KRT84, ATP1B2, SLFN12, NSG1, AP3B1, TNFAIP1, CCDC171, ZFYVE1, PKP2, ERVMER34-1, LRP1B, HIVEP1, PRODH, MTHFSD, DCXR, TECTA, SART1, DHX58, TIMM10, TBC1D20, C9orf50, TENM2, ABAT, IL11RA, GTPBP1, MFSD8, APTX, ZAN, CCNB3, NIBAN3, RPS6KC1, HEPACAM, RSPO3, ZBTB49, WAPL, NEK10, CCDC9B, RHOT2, ERI2, RASSF9, SMAD2, MYO9B, RNF214, ZNF500, ABCA8, MDC1, KDM5A, RIMBP2, SENP5, BORCS8, FGF12, NEBL, TNK2, CA7, CTDSPL2, CD2, TNR, DNAH9, DDR2, TPCN2, GLIPR1L2, ALDH1A2, UBC, FILIP1L, MYH11, RXRA, FUT9, PHLDB2, CFAP74, PRICKLE3, ABCA7, CDC42, STAB1, TIPARP, DMXL1, COLEC11, LATS1, POU3F3, SF3B1, WDR90, PAGE1, LENG1, AMT, RGPD4, SUGP2, PCOLCE, RS1, MMADHC, HSH2D, LIG1, MSLN, SLC26A6, ARHGAP35, DDX17, NTRK1, MECOM, DYNC1LI1, PPIL2, EPS8L1, WDR86, TMED5, AGTR2, CTNNB1, YWHAB, TSC1, KIF15, USP34, PSMD6, ZNF746, FRZB, TFE3, TBC1D4, ACSL1, ACTG1, ADRA2B, COL7A1, SETX, LAMA3, BTN3A3, FGFR4, NAGA, NGFR, LIG4, CLK1, INSYN2B, BICD1, EPB41L4A, TARBP1, ZNF878, LZTS1, PRRC2B, RHOBTB2, ADGRF5, FGF6, ZNF418, ALDH18A1, ABCE1, BTBD6, GPR50, PLXNB1, PPFIA2, PDZRN4, SP110, CDKL2, LOXHD1, CEP85, KLHDC2, TAGLN, MAVS, SMARCA2, INPP5F, SESTD1, SLC15A3, NISCH, PXT1, TMEM127, TBX2, CHAMP1, SBSPON, IKZF4, SEC24A, UBQLN1, ZNF219, COG2, SLC7A14, SLC24A4, PPFIBP2, ATAD1, TGM6, CDH13, DLD, TOM1L1, BTBD8, PDPN, TNS3, EDC4, ELOF1, NLRC3, AMELX, NOX1, ERRFI1, RBBP8NL, PRP4K, SH3BP4, SYBU, DAZAP1, KLHL5, DISP3, MTHFD1, DNAI3, MLH3, PORCN, ASPHD1, CBX8, BBS12, COPA, DDB1, DSEL, TLCD2, PLXNA3, UBE2V1, NPHP3, PPP4C, KIF5C, TRIM3, ACE, ALPK2, GABRP, LARP4, ADGRE1, DEF8, HAP1, ODF2, PSG2, TENM1, MAP3K3, APOBEC3C, CUL3, KIAA0753, TMTC2, DSC1, ICE2, POLR3C, SGCZ, XIRP1, OR1B1, EXOSC4, RAF1, ETV3L, COL5A3, MROH6, WDR7, CDKN1A, MTMR3, SIX4, HRH1, TM4SF20, BRPF1, DSG2, OR2Z1, COPG1, PDCD11, SBNO2, GZF1, GPATCH1, ARHGDIA, KCNJ5, DENND5A, CARS2, ZNF646, GON4L, ITGA9, RPRD2, RRAD, IMPACT, AKR7A3, RREB1, PLEKHO2, CPSF1, RNF207, CACNA1H, RTN2, ZNFX1, SBNO1, RABGAP1L, PRDM6, DLL4, SYNGR1, TSEN2, TPSD1, POLR3A, HTATSF1, NOL9, LRP5, BAG4, COLGALT1, ZDBF2, MATK, TMEM38B, CREB5, ZNF106, SLAMF6, LRRC42, ZNF814, ANKS1B, C7orf33, DZANK1, UBR5, ANKRD33, ELOVL6, ANKRD40, ADGRL3, ITPRID1, RNPEPL1, SMARCC1, DSTYK, NCKAP5, OR2B2, RYR3, CCDC158, CEP95, PRRG4, C3, PLCD1, EPYC, PLXNA4, ERCC5, DLGAP5, DDX51, ZNF638, XIRP2, MEIS2, SMPD4, ZSWIM6, B3GAT3, KNDC1, DSCAML1, NOVA1, IGF2R, AFP, LDAH, FOXC1, GTF2H1, EMSY, PLXND1, MAGEF1, VPS13B, UNKL, JAG1, NFXL1, BCL3, RIC8A, CEP170B, KCNJ15, DNMT3A, TRAIP, CTCFL, TAF1L, EP400, AP2A1, SHOC1, NKAPD1, PIK3R5, IL11, ST3GAL3, SMURF2, ZNF683, JUP, EFR3A, HMMR, ARHGEF16, RPS24, CNTLN, ERBB4, KCTD20, PPIP5K1, FOXK2, CNTF, SLC47A2, CPD, REPS2, ABL1, ASCC3, ARHGAP42, ZNF441, EZR, KRT13, TIFAB, SLC25A53, TEKT3, EDEM1, PSMG3, MRPS27, COL6A6, PAX4, CACNA1E, NCAPH2, ANO7, FOXD1, GALNT9, AGO2, AHNAK, CHAT, TMEM67, HOXD10, FAM135B, RNF183, RORA, NPRL3, ARHGAP32, FA2H, L3HYPDH, LYST, ATG2A, PARP1, FAXC, CLTCL1, KCNJ8, ZNF560, LMLN, ITM2A, KNOP1, FLYWCH1, USP35, OBSCN, COL20A1, CYP4F11, UCP2, GTPBP4, COL1A2, MPI, MR1, NAA16, PRMT8, CHL1, TECPR1, ZNF34, RAPGEF6, EXTL1, SNCAIP, ADAM18, TMEM31, PCDHA6, ALK, PDCD1LG2, NTM, EIF4E2, ITPRIPL1, GLA, RACGAP1, PCNX2, SLIT3, AIFM2, LRP2, CDC27, CSF1, SNX14, SLC22A13, CBY1, WDR5, DHX9, ESRP2, ADGRV1, GIMAP6, UMPS, PLEKHG2, LCA5L, ADAMTS17, UBTF, PIGS, WDR6, SLC30A3, HAUS3, BCL7C, BAG6, SPAG17, ABLIM3, HIP1, RNF213, AFTPH, HNRNPA1L2, UGT8, TUBB6, RIT1, PRKAA2, EPN3, FIG4, NEURL4, TBC1D1, SLC5A2, MBOAT2, ATCAY, PCDH15, SSBP3, CDHR4, CYP3A4, PHYHIP, GNA15, WASHC5, RAVER1, TIAM2, ARMC3, JAKMIP2, KCNB2, CES4A, IL31RA, ANKRD28, LRTM3, ZNF79, CNPPD1, WNK1, CDH23, ZNF502, DISP1, PIDD1, CENPE, ZNF672, OMA1, KLF4, LZTS2, HHIP, ACER3, ITPR3, SLC38A1, ZSWIM8, TAS2R14, GPR156, DENND3, PKN3, NYNRIN, MAPK8IP2, HSPG2, GNG12, TMPRSS2, PAK6, PHF2, UFL1, BCL2L11, ETS1, NUP54, DDX60, PRDM1, TESK2, PRKG2, ADAMTS15, NOP58, EP300, CBY2, PTCD1, TOB2, ZNF521, CSF2RB, NR1D2, WDPCP, ZBTB7B, BARHL2, ZNF234, PPARA, TMEM175, LGR6, AGO3, DGCR2, HNRNPK, IL3RA, ZNF292, CTBP2, HECTD4, ZNF764, NAB1, UBE2R2, OTOGL, OTOP2, VPS35, SLC22A1, STARD3, MAP7D2, TSC22D2, CD164, EPHA7, CDH9, KCNU1, TRIM6, CC2D2A, IRGQ, GCDH, GLIS3, MEA1, MX1, ALDH3A2, TERF2, TRMT13, SETD5, ST8SIA3, FANCF, PIK3CD, SFXN5, SDAD1, PRKD1, WWTR1, GEMIN4, ITGA4, ATIC, LIMS2, GPR150, TDRD7, ZNF224, KCNJ12, SVEP1, RRAGA, CHD7, HR, PCDHGA3, ANKRD36, PLCZ1, TRPC5, VPS50, STX1A, ALAS1, NKX6-2, CNGB1, GSN, BLTP3A, TSPOAP1, OR14C36, EGFL7, PPP1R7, ANO10, GRIN2B, LGALS4, TRIM28, ATRX, NEU2, ZC3H14, MEGF6, KCNH3, ANKRD1, INTS2, CTR9, ETFDH, PPWD1, MAP6, ARHGEF11, KCNQ1, NUP62, TRIM41, TBCD, ACER1, LDLRAP1, PCDHB1, CYP26B1, IQCB1, KANSL3, ZNF576, LONRF1, HNF4A, EXOC4, TRIM65, STRN4, RPS6KA1, WIPI2, COL8A2, SEZ6, CDK5, LDB1, FHL3, TENT5A, BCAP29, IFITM2, SLF1, ACTN1, PYGL, NETO1, SMTN, CUL4B, SERPINH1, NOTCH2, ABCB6, MYH7B, PRIM2, HSPA8, ACKR5, DYNC2I2, SEPTIN8, HCFC1, ADGRL1, CTSK, ZNF407, STXBP6, SLC12A9, KAT6A, SNX9, LAMA5, ZNF707, IPO4, IQGAP1, ARL11, FLNC, EHMT1, SCUBE1, TSC2, OTOA, WDFY4, DCLK1, ATP13A5, EFCAB13, BMP5, C1QTNF2, MYH8, NOMO1, RC3H2, SCAMP1, PCDHA12, GSE1, SORCS1, UACA, CMPK2, EQTN, PSMC4, RP1, TAB1, RIMS2, MLANA, TASOR2, SHTN1, ZNF623, DNAH8, VPS4B, GC, TRAPPC10, ZC3H7A, BHLHE40, PRMT1, AGPAT5, RAD9A, KMT2B, LRIT2, FEM1A, PAPSS2, LIFR, FAM161A, SLC16A12, USP4, HECTD1, OGFRL1, SLC17A4, CORO2B, SLC22A4, AFM, TRPS1, OPLAH, SLC16A13, KMT2D, MAPK8IP3, KLHL17, NRF1, FRMD5, SCAF11, TJP3, DST, PTPRD, BEND3, CATSPERB, FAM76A, BRF1, LRRC15, CCDC82, CHMP7, METTL25, LENG9, DDX3X, TRRAP, CRLF3, EYS, TRPM6, ITGA7, FIGN, GNE, CCDC88C, ZNF233, SLC36A4, PRKD3, NAALADL1, SPPL2C, LMBRD2, HEY2, BRPF3, AAAS, IGSF21, NHERF4, DDX60L, TP53, FAM111A, NEURL2, FLII, OR9K2, DBR1, SPATA2, PHIP, CLIP3, DNAH6, FKBP1B, ITGAE, ABCC2, FADS3, ZNF607, ADAMTS2, NRXN2, ELN, DIP2A, ARID1B, PEG3, TULP4, FZD3, CORIN, IFT172, PIAS3, MYO1G, SACS, RNF20, NUCB1, ARHGEF40, TP63, VSIG1, WDR74, FGF8, CCDC57, PAK3, LRAT, HK2, FZD8, FAN1, TGIF1, MYBPC2, MYH9, CECR2, ZFP62, TACC2, DOCK4, ZNF175, GRINA, MRPL1, MAGEC1, PHRF1, PPP1R12A, LHX2, CUX2, AFAP1L2, MAN2C1, DTHD1, ZNF268, SKAP2, UHRF2, NCOA1, CNOT6, FIP1L1, NPAS3, SEMA3C, CLPB, RHAG, RASGRF2, SIRT2, SSC5D, NAT10, ABRA, PLXNC1, ASXL3, MUC16, ZDHHC18, GJA10, EEF2, IGSF22, PCDHGA2, PLD3, GARNL3, TEX15, PLPP1, SZRD1, DCAF4, TAF4, FEM1B, PPM1M, RPEL1, GATA3, CTNNBIP1, C22orf39, DARS1, RPL10, SCAND3, ANLN, SLC45A4, MINK1, GANAB, ABCA4, ARID3A, IGF1R, KLRB1, RAB8A, ZNF528, WDR17, LAMB1, MAN2A2, KRT32, DNAH5, PLA2R1, BMPR2, AKAP13, ZNF248, PCDH7, USP46, NDUFA13, TRIB2, PIAS1, ZFPL1, SNX13, SUPT6H, MYL2, ARHGEF4, PSPC1, IGF2BP2, BSG, NUB1, CCDC185, TRIM10, UNC13C, PTPN3, UBXN11, NUP85, ZC3H12C, ELAPOR1, EIF2AK1, FMNL1, PRPF3, COPB2, SPARCL1, TGFBR3, TSGA13, PDE3B, GRM2, DHX33, CYP2C9, EIF4G3, PLEKHA3, ZNF436, ASPDH, ADAMTS16, TRMT9B, MAP3K19, CASP8, CCR2, PIEZO1, FREM2, SEL1L2, HOXA10, TIAM1, NEDD1, SACK1H, NOP2, KIF11, ERBB3, SLX4, ARAP3, ATP8B2, ACSM5, ATP2A1, OSBP, KANK1, OR8A1, NCALD, WDHD1, MOV10L1, PPP2R2C, KIAA1217, NOX5, AREL1, OXSM, ITSN2, GALNT14, PTBP1, FAM124A, CCDC13, PLAAT4, TAAR6, SOS1, EPHA1, FGFR3, ADGRB1, TMEM68, JDP2, FCHSD1, WDR45B, PER3, LVRN, APOB, DNAH12, CACNA1C, ENKD1, TOMM40L, STK11, ANO3, NRIP1, CCSER1, ASCL3, GPR158, SELENOW, MSH5, RASGRF1, POLE, TNFRSF14, MOV10, CUL1, VPS13C, AK5, IPMK, LPA, ARHGDIB, IL2RB, GNPAT, FKBP9, RETSAT, CPNE7, NLN, NADSYN1, RANGAP1, TSHR, B3GNT7, AGAP3, KIF26A, TOP1MT, SCRIB, UCHL3, CTNNA1, AFG2A, PZP, DSE, ERF, MICALL2, CSMD3, SPECC1L, PROCA1, EIF4A2, PIK3C2G, MMP9, CD86, USP1, SGK3, BRWD3, PIGM, ATRNL1, TUFM, RDH5, UTP20, PHF20L1, NRROS, ZNF57, NR4A1, PARVB, DIDO1, BRINP1, FAM110B, GDPD4, CPA3, PRMT2IP, CPA2, CCDC39, MTOR, UPP1, RCC1, KRT8, CACNA2D4, SPATA31A1, KIAA0408, SOAT1, UROD, MYRF, PMS2, KLHDC4, NHLRC3, GRIP1, FERMT2, RASA2, DAAM1, SLITRK3, FRMD3, CRACDL, AKAP12, SERAC1, GUCY1B1, EPAS1, KCTD9, TWF2, NOD2, ASIC4, PRKAR2B, AGPS, DLG2, ZC3HAV1, HYAL4, PRKCSH, PSMD8, PKD1, FGFR2, CCDC180, MYEF2, ACSL6, OXR1, RSPO1, KMT5C, TMEM86B, FKBP8, MAST2, LMAN1, CEBPZ, VWA7, ZNF750, OR1E2, DENND2C, DAPK3, IARS1, FCGBP, ZBTB17, VPS33B, PAPSS1, TRIM5, CPT1A, OCA2, PPP1R3A, FGF14, MYO7B, KMT2C, IKZF2, PIK3R2, RNF208, KIF5A, SCEL, PAFAH1B2, BUB1, MTSS2, GSPT1, MAGEA12, VIL1, ADAT1, FAT1, EXOC8, AKR1B1, KIF14, TTLL5, PDILT, STK32A, S100A10, UBE2B, ALPL, DYNC2H1, KCNQ2, PTPRU, KLHL29, ZNF496, MTSS1, DCST1, RNF44, C8orf58, NSD2, RARS2, ZNF254, KLC3, RUVBL2, SLC29A1, ZMIZ1, ANK2, APBA3, SLCO5A1, JPH2, RNF220, CATSPERG, VPS39, GBF1, ILK, GDNF, CHRNB4, CDK13, RPTN, GARRE1, SCN1B, DHX38, DVL3, BOD1L1, HDAC7, AXDND1, POLR1G, SCNN1D, GNAI3, POLL, PNPLA3, GPSM2, MALSU1, OPRM1, GOSR2, PLEKHS1, MASTL, XRN2, ASB17, RANBP2, KCNH5, ACY3, EML5, CLSTN1, COPG2, C1GALT1, OPCML, MED20, BAIAP3, APBB2, RNF217, GREB1L, FAM124B, PTPRS, LCE4A, ZNF326, NOD1, PRKCH, MROH1, SCAP, STXBP5, MROH7, GAN, IFRD2, TJP2, TMEM200A, SETD9, ACBD3, KCNMB1, ACOX3, RXFP3, KLF2, GALNT11, OTUD7B, TNRC18, EFNB3, PLEKHA7, CASP9, IGHMBP2, ALG6, MORC3, TRIM67, CD1C, PLEKHM3, B3GALT5, HIVEP2, UVSSA, CST4, SLF2, FCSK, DTX3L, EVC, NPLOC4, CLDND1, WAS, EXPH5, PRCP, ASCC2, CTNND1, RMDN1, ADH1B, PRPF8, CRYBG2, GIT1, LRRC43, MRAS, CD300LB, CAMSAP1, SNX18, EIF5B, EPS8L2, MFGE8, PXDN, RGS20, ORC5, OAZ3, TMEM161B, NOTCH1, SPEN, DOK4, CACNA1A, IVNS1ABP, MAGEE1, LIN7A, PFKP, KMT5B, TAB2, DMWD, XIAP, CPT2, ELFN2, ECPAS, CAD, ABI2, MAP1LC3B, SLC44A1, B4GALT3, ULK1, POMP, FRY, MOGAT2, DTX1, PRG4, MARCHF5, MLF1, CPOX, IRF2BPL, E4F1, SLC44A5, GPR151, SBF1, ZW10, IQCH, MAPK15, PSMC1, MYBPH, BMS1, SAMD11, SPATA4, POLQ, TNXB, NAV3, SLC2A7, NUP210L, LNX1, DPP9, SMCO4, SLC30A4, SNX11, ADAP1, PTCH1, KCNJ14, GUCY1A1, CCDC25, ABR, NCAPD3, HDAC11, RIMS3, DDO, DNM1L, PLXNA1, RFX2, APBB1, PTPN13, BICRA, MICALL1, TRIM47, CADPS, CYP26C1, DHX8, FNDC3B, DPT, EVPL, SAMD8, SLC22A10, TMEM138, CDH20, MPP4, NFKBIB, COL15A1, ITGB7, RGL3, CFH, CCM2, ATP2A2, NOL4L, PLXNA2, ESPL1, CLTA, DCLRE1C, UBR1, CABIN1, ECE2, SCAPER, ERBIN, STEAP3, PRPS2, PCDHGA11, ADGRA3, TMED1, RNF123, UGT2B11, TGM2, TBC1D9B, FBN1, EXOC1, PREX2, GGT6, FN3K, GPN3, SNAI1, BLNK, AACS, OR5M1, RPL29, SLC12A5, GDA, PHEX, ARFGEF2, TLK2, THOC7, MYH6, NLRC5, NEK1, PES1, PDGFRB, UNC5D, ACTB, EDN3, CIT, FAT2, PRSS27, TP73, TAX1BP1, LRRC66, CCAR1, MAMDC4, MYOZ3, U2SURP, TRPM8, PUS1, NARS1, ADAM33, CLDN4, PHKG1, MACF1, MORC2, CYP21A2, LRRC4C, FARSB, NKTR, SLC6A3, RELL2, WASHC2C, KCNJ11, ZNF184, ARHGEF5, TMEM135, IL12RB2, RALGDS, SLC12A6, RAB2B, CRAMP1, PAPLN, SLC38A7, HIP1R, FOXK1, AGAP4, CNKSR3, ECHDC3, PTPRB, RASA1, IDH3B, PSEN2, TRIML1, MUC2, CDR2, CCDC28A, GCOM1, MED12L, IL1RAP, MUC17, AKT1S1, LRRC45, CCNB2, COL4A2, EXD3, NUDT21, DISC1, NSD1, PCSK5, CYFIP2, WWC2, ZNF408, EIF4A3, GRM6, TTC14, PCDHGA12, SLCO1B3, CFAP65, ZNF445, NBAS, TYRP1, RABGEF1, MCFD2, KDM4E, HHIPL2, ERLIN2, ASAP3, CCDC93, GPT2, PIWIL1, SLC2A1, CASC3, MUC12, BRIP1, C6orf120, ELP2, SERTAD4, RPL5, LRCH1, PAPPA2, GPS1, PEAK3, CFAP61, CAPN9, ANP32A, UGT1A6, ANK3, MSC, TCERG1, HELQ, PTK7, STK38L, AASS, LRBA, ANGPT4, RIMS1, INTS6, NCAPG, CYP2A6, NEO1, NHSL1, DCX, PHF20, EHBP1, ZBTB46, CBL, POGZ, RAD17, OR6C65, LAMP5, NKX2-2, KRT74, MASP1, RIPOR3, RYR1, ZNF214, LARP1, KBTBD13, UXS1, KNL1, BACE2, PRPF38A, ATM, ALS2, ERBB2, CREBRF, NFE2L1, ASXL1, TMED10, ANKH, PGBD3, HYDIN, QNG1, EML3, SYT3, CNKSR1, RPL15, ZEB2, TBX1, KCNA3, RALBP1, HMCN1, TAF1, XKRX, CPSF4L, THADA, FRAS1, MIGA1, PCDHA7, OR10H5, SEPTIN4, IDI2, PPFIA3, CYP2J2, AGBL4, ADGRB2, ELMO2, FSIP1, OR52I2, EXOC2, DDX19A, FAM217B, NCOA3, THBS2, CRB2, DNAJB1, LZTR1, OR2D2, IL12RB1, ARPC2, SAP18, ROBO2, BCL9L, ATP2B4, DNAJC13, TMF1, MRPL15, USP16, MAP3K7CL, TM2D2, ASTN2, NF1, LILRB5, MARCHF2, KIF1A, FRYL, DBF4B, ANKAR, VWA5B1, NCOR2, SETD3, DDX10, NFKB1, MAP2, TNS1, TGFBR2, PPL, ZNF221, ZNF277, ALOX15B, KAT5, USP5, GPRC5C, AP3B2, ASH1L, SLC30A5, NAV2, LCE1D, SLC35F2, PKHD1, MAGEC3, WHAMM, MYORG, ACADVL, IL17RC, UNC79, LAMA1, RUFY2, PCM1, DPF1, GIGYF1, BANP, CAPG, RUNX3, DOCK3, ZP4, KIF5B, SESN3, C12orf56, RGSL1, CRIM1, TRIP4, ERP29, INTS14, PSME1, TRABD, RFC4, CNGA2, NFE2L3, DCAF12L2, ALPP, STAT5A, MYOF, ADCY4, CDADC1, CTAGE1, KMT2A, TRIM62, PHAX, NUP155, NRG1, GGN, GOLGA5, NALCN, CHMP4C, SPATC1L, VCAN, KDM5B, ANGPTL5, C1R, TFDP1, N4BP2, FMN1, MAP1S, OR7G2, SUPT5H, PCDH10, DPYD, RYR2, DHX35, MLH1, ENPP5, FTSJ3, AKAP6, TMEM232, CTDSP1, CFAP44, ABHD12B, SMCHD1, CLU, CLUH, DLEC1, NUBP2, CELSR2, PYM1, RFWD3, RSBN1, SRPX2, SMC2, SF1, CFAP298, TRIM63, HERC2, CR2, LTV1, HSP90AA1, USP19, OR8B4, ZNF41, GRIA4, VEGFD, ASPG, MAP7D1, DFFB, DLC1, WDR37, PLVAP, NOP16, PLS1, HEPACAM2, SCN5A, PIAS4, RAB11FIP4, EFHD2, ARHGAP9, UQCRC1, KRT3, ITSN1, EMC1, SNRNP35, CCT3, CLVS1, CASZ1, CRACD, MMP14, HCAR3, SF3B3, SCN4B, CNTN2, HOXA7, NPDC1, CR1L, APLP2, AOPEP, LIPJ, PTEN, MARF1, DIP2C, HID1, CELF3, QTMAN, ALS2CL, CNGA3, TENM4, ATP2C2, FBN3, MAP2K7, OBI1, PFAS, ZNF563, EFHB, PSTPIP2, BAIAP2, IAPP, ATP6V1B2, BLMH, FAAP100, MPZL3, GPHN, MIB2, RPS5, HECTD3, ZC3H6, AMPD3, TMPO, ALPG, ANXA6, PVALB, NKD2, EIF3H, PITX2, IKZF5, PAPOLB, MAPRE2, GATA4, MTF1, PPIL1, ARID1A, LRRC37B, SNAI3, DDX5, RNF141, RUMY1, MAML2, COQ3, CRTC1, CYFIP1, CLSTN3, RIBC2, TNFRSF21, SNAPC5, OR1L3, AKAP8, MGA, CCNL1, RPS6KB2, IWS1, EBF2, HUWE1, KAT6B, AIFM1, ATP4B, DNAJC5B, IFT140, BPIFC, PLD2, UBR3, ZNF37A, TSHZ1, RBP1, OFD1, SLC9D1, BPTF, VIPR2, CMKLR2, BCKDHA, KALRN, ENG, ABI1, SNTB2, DGKA, SMARCA1, ATAD3B, EOMES, PLPPR3, PGM2, ZSCAN20, SLC39A14, DOCK2, PPP1R13B, KRT15, SIGLEC5, CDYL2, MRM2, ZNF181, SYNM, DMBX1, BRWD1, GATA6, MTDH, YBX3, LTK, PDE4DIP, TCF12, LAMB2, ABCD3, MKRN2, WNK2, CA13, SLC5A6, AGAP1, CLNK, WDR33, NAA15, PPP1R3C, SYTL3, GAB3, SCN10A, ANKRD17, IHO1, INPP4B, PAFAH1B3, PAN3, SNX1, ZHX1, SPRY1, DNAAF9, FLT3, DNM3, AMZ2, KCNC4, KRABD3, LMTK2, LRRK1, HAS3, IRAG1, ADAM32, WDR93, ATAD3A, TPO, FAM149B1, MYOM2, PDK1, ARHGEF10L, SMAD6, MYO5A, OASL, ZNF652, ANGEL1, WSB1, COX18, PLXDC2, XPC, DPH6, DNAJC28, TNFRSF10B, RFX7, PLEKHG4B, ZFC3H1, ADAMTSL5, LDLR, LIG3, ROCK2, FOXM1, SMAD4, LOXL3, COL4A3, SLFN5, TMEM63A, TBX18, BRAF, PCDH1, PPP1R16A, FBN2, ADGRL4, HSD17B4, PCGF5, SLC25A23, DTNA, CRHR1, AQP12A, UBE2H, NPNT, INTS13, LRRC7, SRRM2, PTPN11, FLG, ASPNAT, VANGL1, UBXN2B, UMODL1, TSPYL1, UBR4, LARS2, H2BC3, TNFRSF25, KIAA1549, PCDHA10, ZNF875, LPIN3, WWC1, RNF14, ELAC2, SI, ROCK1, HSD3B2, CCDC92, TMEM18, CDC5L, ZSCAN12, LRP6, MAPK9, SIPA1L1, PTGFRN, SLC1A5, ZFHX3, CATSPERT, GPRC5B, DEFB128, FOXI1, CEACAM16, CHD4, NXF3, TBC1D19, LNPK, MROH2B, KAT2B, NFATC2, FERMT1
